Source: Rummagene, which extracts columns of genes from supplementary tables. Genes are given as human symbols even where the study used another organism, and not in the table's order.

Genes (7): PTPRC, IL17A, MRC1, CD4, IL4R, CD8A, IL17RA
Column: pnas.2311647120.sapp.pdf-2-An_gen

Paper: PMC10742376
